Paper: PMC10999639
Gene lists read by software from the paper's tables and supplementary files (Rummagene). Names were converted to human gene symbols, whatever the organism studied; row order is not kept.

Column: fonc-14-1324057.nxml-Table_1-Biopsy_Samples
Genes (12): NSD3 DDB2 ZRSR2 BAP1 POLQ WNK1 ANXA7 GNAS TIGIT TNFAIP3 DOT1L THRAP3
